Paper: PMC12748355 (part 1 of 3)
Gene lists read by software from the paper's tables and supplementary files (Rummagene). Names were converted to human gene symbols, whatever the organism studied; row order is not kept.

Column: 12672_2025_4173_MOESM1_ESM.xlsx-Table5-probeID; 12672_2025_4173_MOESM1_ESM.xlsx-Table5-Gene
Genes (815): IRF3, EPS8L2, ABHD11, PPP4R1, PDCD1, DAP, DCAF16, PLAU, COBLL1, POLE3, MBD6, SPIB, PGF, MANBA, PVALB, MMP9, DYNLL1, TMEM229B, SRD5A1, ADAM17, DR1, UBA3, SLC67A1, GCLC, KPNA2, ZBTB10, B3GAT1, CLDN15, DET1, NFE2L1, RPAP2, LSM2, EP300, SLC35F3, CPNE8, BCL2L15, EEF2, MDC1, GGT7, SESN1, ALOX15, TMEM39A, CACNA2D3, KAT2B, ELAC1, THADA, ANAPC15, PARP15, RAB5C, ZSCAN12, SOCS1, NOA1, GPT2, RCL1, HMGXB4, IL33R, BRD7, MAGEF1, CES4A, PRMT6, SRRM5, CDCA4, PAM, ZNRF2, EFNA1, PCDHGB6, TFAM, GFOD1, DCTN2, ATG2B, PRKD2, CYTH1, SMARCC1, GATAD2A, RPS6KA5, RARA, BAD, SLC38A11, BBIP1, KIR3DL2, UBAP1L, STING1, NAAA, ZNF394, XRCC1, TPPP, ACTR1B, B3GNT2, PCOLCE, PUS10, PLEKHA7, CDK5R1, SPATS2L, MBP, NRIP3, RIBC2, STK24, GLIS3, COX15, ORC4, DHCR24, PVRIG, BRD3, SAMD15, TTLL9, SLC4A1, CDC42SE2, CTNNB1, TRIM36, HID1, ARHGEF12, STARD3, ATP23, TYMP, NT5DC4, PCOLCE2, TNFRSF14, GNA13, BLTP1, QDPR, TTC9C, IMPDH2, UBE2R2, RHBDD2, NOSIP, HMGN2, NPC1, RAB29, TRAF6, SLC25A45, SLC20A2, ALOX5, C19orf12, KLF12, GOLPH3L, UBAP2, SLC20A1, FHIP1B, CDK17, TOM1, TRIM31, ATXN7L3B, LNPEP, SLC4A8, BRD2, MAML3, GRAP2, PPP2R3C, NELFCD, GNRH1, NMI, POP7, POLR2B, RALGDS, DNAJC18, FDXACB1, ABCC1, FES, POLR2A, ITGA4, CCDC17, FOXN2, SERPINB10, ALAD, ALG12, SNX20, PTBP3, SERPINB2, DRC5, TNFSF4, ZKSCAN5, RNFT1, GPR108, AKT2, CSTF1, DAGLB, RFTN2, PFKFB4, TPBG, CRK, CCS, METTL18, TMEM9B, IMMP2L, NDUFAF7, ZNF771, AGO2, CD81, SH3GLB2, CDK11A, FAM162A, CTSS, FAM89B, PIAS4, EIF6, ZFP90, COL7A1, KIF3B, PRPF19, FSCN2, SLFN5, GRPEL1, DTX1, MYRF, SLC25A22, TRIM8, EVA1C, SMARCB1, TALDO1, PIP4K2C, YEATS4, NFE2L3, KANSL2, ZFP64, TMEM258, PLIN5, MADD, MPZL2, OSER1, TM4SF19, TRPS1, NEK6, SP140, ASXL1, NKAPL, KLB, MIEN1, CCDC116, RPL36AL, PTPN22, NUCKS1, CAMKK1, PPP5C, TBC1D10B, TCP1, PLIN4, IRF1, YJEFN3, DDHD2, FOSL2, SCD5, SNX11, TPH1, C10orf105, PAFAH1B2, GLI1, ANKRD44, ZFP14, TMED6, USP36, CISD2, PPP1CB, PITPNM3, ATP1B3, EXOC6, HSD17B13, CBL, SMIM19, CEND1, ASCL2, MARS1, SRP54, NRM, SNAPC2, CEP85, PCYT1A, SLC25A11, KIAA0753, PTGDR2, CHD6, MIDN, GLDC, FAR1, PRKAB1, TRIM26, UBXN2B, CALU, GIMAP2, AHR, TXNDC16, HSPG2, SUFU, TMEM156, TADA2B, ZBTB7A, FAM220A, CALCOCO2, LRFN3, ITGB1BP1, MLH3, CCDC88B, LRRFIP2, GSTA4, ACADS, CERS2, UBASH3A, LSP1, ADGRG6, TNIP3, PHYHD1, ACSL1, PCNP, SENP6, INTS11, ALG9, SETD9, SRPK1, SERTAD1, CSDC2, MRPL17, MAPK13, ETV3, NFATC1, NKIRAS2, BBS12, AKAP8, NFKB1, PHKG2, TMEM38B, GNPDA1, RSBN1, PSMB9, ATAD3A, PPID, CCDC86, WDR43, XPO1, NOB1, PDCD1LG2, RNF152, TFDP2, PSME3IP1, DACT3, YY1AP1, ZNF101, ACTR1A, TADA1, ARPC2, PLEKHH3, ERP44, COPS8, MARCHF3, ZNF460, HORMAD1, SSU72, TMED8, STAC3, CADM4, IL1B, PRKCB, SUCO, DERL3, SLC41A1, ADCK2, KAT2A, KLHL27, SEL1L, ADCY7, IRGM, ATIC, STYX, DBI, GLCCI1, CRELD2, TUFM, PRR15L, PAX8, FIRRM, DYNLT2B, CMSS1, R3HDM2, NSG2, PIP5K1A, AAMP, DNM3, NARS2, FANCD2, NEURL4, RHOC, SIGLEC14, FITM2, CMTM8, ITIH4, PTK2B, KYAT3, PLEKHA1, CASS4, DENND1B, MAP3K5, AGAP4, DNMT3A, NDFIP1, RAN, MYO9B, TSPAN32, PSTPIP1, ST7L, SPCS3, NCF1, SLC25A28, MME, POFUT4, ZC3H12D, C12orf43, PIK3C2A, LTO1, PLAUR, MIMS2, UBE2L3, RPS29, PDK1, INAVA, ABL2, PDE3B, CXCL5, AHSA1, SPDYE5, ENO4, GUSB, PROCA1, KLF9, KANSL3, ANKRD55, ARPIN, SLC26A6, FER, PRX, TEF, RBMS1, TMEM225B, TRIM39, CXCR1, ZNF664, ACTG1, ZFYVE21, MTARC2, FAAH, PIGU, TXNDC17, GYPE, TRAFD1, ZNF576, ZC3H13, DOK6, LIAS, MZF1, IFI35, PLAGL2, ATP5MC2, KIF11, SGF29, CPEB2, CEBPZ, SEPTIN9, AKIP1, DRAM2, CUL1, SLC22A17, TRIOBP, BCL3, FAM117B, MPP2, EPHB4, MMP24, PPP2R1B, ARRB2, ZBED4, ADAM15, PEX13, TMEM64, FCF1, JMJD6, FRMD4B, PUSL1, DCTPP1, GPR19, CCR7, FAM91A1, GPR153, IL2RA, GPA33, MAST2, LSM8, ZFP69, TNFRSF1A, TMEM171, ZNF623, C6orf47, STAT4, RAB44, IL24, UBE2D1, BATF3, MZT2A, USF2, ZMIZ1, TAB2, PROX2, ATP5F1C, EXOC3, BUD31, C11orf42, MRPL27, GNA12, SH2D3A, DDX60, MAPK8IP1, PFKFB2, SETD6, TLCD1, AKT1, SKP1, SYN3, APAF1, PRXL2B, NDUFS1, BRD9, IL6ST, RASD1, UBAC1, CENPW, KRTCAP2, CALHM6, UBTF, TP53I13, ATG4B, GNG8, RTP5, PPIF, LOC124906892, IMPG2, AP4B1, FDPS, SLC30A9, DPAGT1, BTN3A2, MANEA, HTT, LRRC46, CD160, POMT2, TMEM120A, NR2C1, AP1S1, PIK3R1, DSC1, ANXA6, NINJ1, ZNF66, BPTF, SPTLC2, TOB2, METTL27, RORC, LPIN3, STX7, IRF6, TTC32, BMP4, SLC44A2, RRAS, PJA2, CADM2, COQ10B, SLC2A6, SGCA, CYP2S1, TMBIM1, COMMD1, PEMT, CMTM7, ANPEP, MBD5, NECTIN2, TSPAN3, GALK2, LSR, AANAT, TMED5, PRDX3, TNFRSF18, CHD2, STX17, TENT4B, CA2, UBR7, SEPTIN2, MAP3K10, GPX1, TRIM46, ATG4C, SURF6, BSN, SLC5A11, POR, PKIB, HADH, ELL2, THAP9, FGF2, SEPTIN1, CDK13, CTRC, ABHD15, DYNLT5, SRSF2, MTX1, SMYD2, MOSPD3, SLC45A3, C22orf15, RGS14, TUSC2, ME2, USP35, MRPL20, SETDB1, CCNDBP1, FIS1, XRCC3, CABLES2, ARHGAP27, ITPKC, ANKRD65, IL10, NPIPB6, STIM2, NASP, MMP24OS, STARD10, ACAP3, BTN3A3, CAAP1, HECTD3, KCNQ5, RBMXL1, TSPO, CTSW, USP18, HCN3, NPEPPS, HSPA1L, NCR3, SERINC1, MED11, EIF2B4, IL18R1, CNTNAP1, SLC15A4, SEMA4D, KAT6B, KCTD9, EZH1, OPRL1, MYPOP, PRR11, CD226, TM9SF2, LCP2, NFAT5, CRTC3, HLA-DMA, TFR2, GSTM3, ZBTB38, BAG4, C11orf21, DDIT3, HSD17B3, MGAT2, WIPI1, PLEKHH1, TPO, CCR8, IL1R2, NLRC4, AHCYL2, BRD3OS, FYTTD1, PLEKHD1, TNFRSF25, PGGT1B, NOXRED1, MAP3K7, RPRD2, SCNN1D, SERINC3, CTSC, HDAC3, RIT1, PRR5L, ZC3H12A, THEMIS, THBS3, TANK, GNAO1, CFDP1, MTMR3, PRMT3, NDC80, DMPK, GPATCH11, MAP3K6, TACC1, PDCD7, SLC27A2, C3orf52, SATB1, FCHO1, ITPKA, RHOG, BRK1, CYB5B, SAMSN1, EVA1B, SMURF1, BTRC, UBE2J2, PLEKHG6, DGLUCY, FCN1, DMWD, AARS2, FGR, STAT5B, OS9, ZNF837, MAP3K7CL, BCL2L11, GAB2, PRKAG2, CXCR2, SPATA6L, C2CD2L, VIPAS39, PITPNC1, MRPL24, TSEN54, CCRL2, DHX38, TBC1D1, NKD1, GFI1, NAA35, TTLL12, TBCD, CASC3, HSPE1, EIF4G3, TM9SF4, CCR4, OBI1, ACVR2A, RWDD1, TTC34, CCNT1, TREX1, DAGLA, LZTFL1, CPEB4, METTL17, CTSZ, FHAD1, INIP, ZMAT5, RBM22, GPR18, EIF3K, SHMT2, CEBPB, LRR1, LZTS1, FGD6, MRPL23, CDCA2, DEF8, HEATR3, ARL5A, MARK2, VAV1, CCDC127, SH2B1, DTX3L, TARS2, ABCA10, CD48, PROCR, SYT11, LAMB3, NEFH, CLDN4, GBA1, DPY19L1, NOL4L, RMI2, SDF4, PKIG, HGF, ITGAL, FOXK2, LPXN, SF3B1, SIX5, INTS10, MRPL18, MED22, RFT1, PMPCA, GPBAR1, CORO1A, CISD1, IPO8, FHL3, CBX3, SHTN1

Column: 12672_2025_4173_MOESM1_ESM.xlsx-Table6-SYMBOL; 12672_2025_4173_MOESM1_ESM.xlsx-Table6-GENE
Genes (30): GSDMA, QRICH1, PDLIM4, PTPN2, JAK2, DNLZ, NICN1, SLC22A5, GSDMB, ZPBP2, DALRD3, INSL4, MED24, IKZF3, RHOA, P4HA2, SLC22A4, PTPN11, USP4, CARD9, PSMD3, ITLN1, INSL6, IL23R, SAG, SCAMP3, CSF3, PKLR, ZNF365, HCN3

Column: 12672_2025_4173_MOESM2_ESM.xlsx-IBD-GENE
Genes (1242): MCHR1, RNPC3, TFR2, CENPP, EPHA5, VEGFB, GPBAR1, PJA2, BSN, SBNO2, CCDC170, INPP5E, SLC12A9, TMEM216, SLC10A4, SLC7A5, CISD1, CCDC88B, PAIP1, NCF2, CRHR1, DYNLL2, USP4, ATG16L1, GOSR1, PKHD1L1, ATP2A1, GAS1, CASS4, TOMM7, PARG, IL6, CD8A, TMEM52, CMSS1, IPPK, IFITM3, NECTIN4, KAT7, CAPRIN2, RNF123, ANKRD36, MSTO1, RTEL1, SPAST, SLC17A9, LAT, PRR14, IL1R2, TADA2B, AKR1A1, TOP1, SECISBP2L, MST1, CDCA4, PTPN11, OGDH, PEX7, AMZ1, NFKBIE, POLR3K, PER3, EPHA1, GPR132, IL26, CSDC2, GLIS1, LAIR1, CCR6, MNT, MAST2, NSD1, UBALD2, MRPS30, GPR55, RPL37, ANKRD55, ACTA1, UBQLN4, ACADL, PMPCA, BRD7, SCNN1A, ATP6V0A1, ABCC8, MAPK8, CYP2S1, ANKRD53, TOX3, EBF1, KLHDC8B, SLC26A3, SSR2, TM9SF4, NF2, C1QTNF12, SLC9A3, ADCY7, SSBP4, PLA2G2E, MST1R, CTLA4, ZNF248, MAPK11, EXO5, RHBDD2, CES3, NCOA2, CEACAM3, SMPD3, CCDC81, COL7A1, LAMB1, CCDC91, GOPC, MUC17, COX15, ROPN1L, ZNF33A, DDX28, PHC1, SPAG4, INTS7, AKAP5, RGS4, YBX3, CAMKV, HRCT1, DNLZ, PDP2, SETDB1, FCGR2A, LSP1, POLRMT, SYMPK, AGBL4, DAGLA, TRAF3IP2, PPP4C, CLDN3, TNFRSF25, CCDC74A, DLX1, NFATC2IP, ARHGEF2, CES4A, ENTREP3, USP19, KANSL1, KCNQ2, DCLRE1B, CD19, DACT3, IFIH1, SDHAF2, BBX, CLCN3, JAK2, TMEM154, ADD1, CDH3, NOP14, TRIP10, FERMT3, ARFRP1, ARHGEF12, KRTCAP2, C5orf34, RPS6KB1, STH, LIME1, CAPN10, CYP19A1, CCDC28A, PHAF1, TUBD1, MITF, SLC34A1, ZNF18, GSDMB, DCAF16, RALGAPB, CIITA, LRRC3C, PTGER4, DHX58, GDF15, ADCY5, SH2D4A, BCL2L15, CPEB3, SULT2A1, PEX14, LTBP3, RORC, IL4, CD3G, LY75-CD302, POLR2D, CARD9, INSL4, TMEM74, PDCD6IP, CACNA1S, C11orf21, CAMSAP2, STIP1, ATP5PF, AKAP9, CLEC10A, AHNAK2, ERGIC3, VDAC3, HCFC2, PHF20, FAM193B, KRTAP2-2, PLIN1, KRIT1, SON, PSEN2, TCF4, NAALAD2, FADS2, USHBP1, PIDD1, GPSM1, ITLN2, OPRL1, NUPR1, UBXN1, SEPTIN8, ARAP2, SEC16A, CFAP74, CFD, OR6A2, CIT, TBX21, METTL2A, PRELID1, OTUD3, MIOS, PBXIP1, HIF1A, ZBTB7A, SETD2, PLEKHH2, NFATC1, CPTP, MMP24, PDLIM7, IDE, DGKD, BECN1, TSHZ3, FOSL1, CYRIA, SMPDL3B, METTL25B, A3GALT2, FAM117B, GON7, CNTNAP1, YDJC, RPS6KA4, SPMIP2, FTO, NEK10, CD40, FGF19, POLR2F, C3orf49, PLCG2, ACMSD, HGF, CATSPERB, C4orf46, IAH1, RFPL1, TP53TG5, LRPAP1, AQP8, ARID3B, MLXIPL, SLC25A17, FIMP1, PKLR, LRRCC1, BRD3, CDYL2, NOC2L, DTWD1, SP3, AP1G2, SLC25A20, THOC1, QARS1, FAHD2B, NKD1, MCU, TEX12, GRK7, KRT24, PLAGL2, POLR3H, NOL4L, CUL1, GPR65, TMEM270, AUH, OAZ3, M6PR, CSF2RB, MOSPD3, TEX261, PGAP3, SP2, CCL13, ME3, CXCL8, VMP1, CCN4, TMED4, ZSWIM6, PPP2R5E, PRKD3, EYA3, ARL17B, HELZ2, STMN3, PTCHD4, ACTL6B, PEX13, EHBP1L1, FAM227B, AHRR, KIF9, ATF7IP, IP6K1, C3orf62, ISYNA1, CCDC92, KDR, TAX1BP3, LSM3, SYT11, FOXA3, QRICH2, KRT222, SPTY2D1, PNMT, FOSL2, DAP3, WDR88, MXRA8, PPP2R3C, LY75, RBM6, GPRIN1, GP6, CROCC2, SEC31A, ANP32E, TEX9, MS4A18, DUSP16, UBN1, IHO1, TMEM125, SPATA19, FZD7, LHB, HSD17B3, DCBLD1, ACTR5, ZNF497, RUFY4, C18orf32, CCL21, KLRC4, STK25, MMP9, ABCB10, MRGPRX3, INSL6, ARIH2, DOK7, GNB2, BRD4, POFUT1, CFAP119, ZNF829, WIPF1, FKBP1A, NLRC4, PRKCB, SMAD3, TMEM267, NOTCH2, MNS1, CXCL5, SRSF3, CCND1, HSD11B1, FBRS, RELA, MLLT10, SCAMP3, LTO1, SKP2, ETAA1, FCAMR, ZBTB3, ZNF648, IKZF3, RAMP2, KLHL38, RMDN2, TMEM89, CADM2, MEF2C, NOTCH1, USP12, KRTAP5-11, IRAG1, CCND2, GPR25, CDC42, TIGD7, ATG2A, DOCK8, ZDBF2, COQ8A, NPIPB11, TNFRSF4, ABHD11, ZBTB38, SLC35D3, CHSY3, BTAF1, XPO7, XKR8, POLR2B, CHRNA4, PCOLCE, GBA1, CX3CL1, HOXA10, BSCL2, NDUFAF7, UNK, RPS6KA1, ZMIZ1, GSDMA, ZNF25, IL33R, ZBTB25, DNMT3A, P4HA2, ACTR1B, HORMAD1, TBC1D24, PRKAR2A, PLBD2, GOT1, CLN5, S1PR2, ARHGAP42, MIER3, ZFP90, INHBC, KLHL17, LIN54, RGS19, EFNA1, PPP3CA, EGR2, WNT2, ZNF687, OR4C5, INHBE, PDLIM4, DST, NUMBL, REL, LRP1, CYTH1, SCN2A, ITGB3, SMIM24, E2F3, CELA3A, CPNE1, PPP1R36, KLHL27, ARHGAP10, RBM39, CEBPZOS, CCNY, MRPL23, FAM240C, CINP, HOXA5, DTX3, SAP30BP, PGAM2, ENTR1, P4HTM, SEPTIN2, LAMB2, DIO2, REXO2, MTX1, TMBIM1, CTSS, SPCS2, PUS10, ADCY3, TOB2, PKIB, NCAPG, RNASE13, ASPG, CTSW, ELAC1, REV3L, INTS11, DAB2IP, IPMK, OSMR, RCN2, EMSY, UBA7, SAMSN1, CCDC18, TYMP, WDR87, SYNGR1, MAP3K1, UQCR10, HCN3, GNA12, MALT1, TNFRSF6B, IMPDH2, KIFC2, ZNF75A, NPIPB8, TUFM, ZNF835, ZNF568, ADIG, NADK, KAT2A, PKIA, ABL2, DTL, PPP1R14A, SPMIP7, BICD2, SP110, TMEM62, XPC, VWA2, SRCAP, RICTOR, ABCC3, MAP3K5, PNPLA2, PLCB3, TSPO, NREP, TRAIP, DAP, TAC4, H3-3B, LRRC25, AP5B1, DENND1B, AKAP11, WBP2NL, RACGAP1, ITPKC, MZT2A, GPATCH2L, SEMA3F, CEBPZ, TALDO1, FOXH1, C19orf44, GUCY2C, WNT3, PIK3R1, FAM186A, ARNT, PLSCR3, SNAPC4, SCNN1B, PHTF2, IP6K2, ZNF585B, CUTC, DNMT1, MAFK, FERMT1, TPPP2, CFDP1, CYBRD1, OR5M10, ALDOA, CDT1, DDX56, MRPL20, MAPT, LCORL, MXD3, R3HDM2, ZNF831, EFEMP1, PRKAR2B, IL23R, RXFP3, MTAP, RIC8B, ROMO1, RPS5, NR3C2, RSPH6A, DGKH, KCNK17, RASSF6, ARHGEF11, TCEA3, MON1A, ZNF274, CYP51A1, PDE4D, TMEM43, SP140, PIGP, SPNS2, PLEKHM1, IL2, CXCR2, FAR1, C1orf141, AMIGO3, PPP1R1B, GATD1, PURG, TMA7, ADM2, BAZ2B, ACSS2, ADAM30, PTX4, ZNF441, ESPN, SESN1, PRXL2B, ZFP69B, C9orf40, KIF11, PPFIA1, RASA2, INAVA, KLRK1, COPS4, DMWD, COL8A1, RPL23, TRAF6, TUBA3D, FNDC1, TAB2, CCND3, DALRD3, GMPPB, SHTN1, SNX17, YWHAQ, FAM216B, TTC9C, BCL2L11, QRICH1, SOAT1, CHP2, ARMC10, RHOA, RECQL5, SEMA4C, LRRD1, PLEKHH3, FLRT1, PTGIR, FCGR3A, ATXN2L, GBP1, RUSC1, AAGAB, ZNF383, SLC35G3, TBKBP1, CABP7, MARCHF5, AURKAIP1, NPRL2, IFITM2, FBXL3, GPR17, CDK5, CELA3B, MOGAT2, USP43, GNB1, RAB5C, PLOD3, NKX1-1, MED24, RPA2, NFE2L3, PSMD3, PNKD, ERAP2, GSTA1, PGGT1B, MAN2B2, ABCG5, DENND6A, MAP4K4, RPE, CCDC51, CCDC17, SMIM19, OR1A2, SMIM3, RAB29, LIMA1, RBM43, GPBP1L1, PRDX5, SNX18, NMI, DUSP4, RPTN, KLRC2, THAP12, ZNF600, VAX1, HES2, SLC6A5, ADAM17, MANEA, MED22, DR1, CTPS1, RSBN1L, CARNMT1, CYP2C9, FREM3, ZPBP2, TTC33, EBLN1, SLC22A4, UTS2, KIF21B, GMEB2, SLC25A11, FADS1, OAS3, CCNL2, NXPH4, TOR3A, ZNF875, ATG16L2, IPO8, TECPR2, CA14, NSUN4, HGFAC, CTAGE1, ZNF585A, DBNL, ECSCR, AK4, HSPA4, SH2D4B, NKX2-6, AHCYL1, SDF4, WNT4, KIF3B, PDAP1, SNRPE, ZNF684, COL4A2, PNN, CDH16, POMC, C1orf74, FCGR2B, MEX3A, LIMS2, SLAIN2, SPTBN2, PXT1, COMMD7, RSPO3, PARK7, NRIP1, GHDC, ATP6V1B1, DNAJC27, DOK3, THAP9, WEE2, CELA2A, DEFB116, ZDHHC4, HTR4, RIT1, HUNK, C1orf54, MROH1, BMP4, SPPL2C, BACH2, SLC25A22, MYOZ3, PIK3R3, PSD4, NOA1, TMEM69, GPR15, ZNF837, TCTA, TRIM32, KLRC1, CALML6, ACAP3, KIF5A, DFFA, CSKMT, SERBP1, MED31, CYP3A5, DBNDD2, NAPEPLD, SPINDOC, PFKFB4, NUP133, IL27, CCNT2, SGIP1, TNFSF11, LNX2, PLEK, HIRIP3, SLCO4A1, RPL22, TDRD1, PIM3, CAMK2G, MACROD1, BLMH, MARK1, PDGFB, ANXA10, PLAU, IRGM, PADI2, PDE2A, IL12RB2, PMM1, FNBP1L, MUC12, INVS, KLRG1, RNASET2, CLDN15, TPH1, S100A3, ZC3H12D, FDPS, H4C16, RPLP2, RPL6, SLCO1A2, SACK1C, MAP4K3, TRMT112, CES2, GOLPH3L, USP36, KEAP1, KIF3A, LGI4, SMAD2, SMCHD1, TRPV4, SLC12A5, SAG, NEUROD4, CDC37, KIAA0753, IQCF6, TCEA2, ACO2, FADS3, CTRC, INO80E, TNNT3, AAMP, SETD9, MBP, ZFP36L1, ICOSLG, SGMS1, PPM1L, EXOC3, ARF4, EIF2AK2, THRA, EEF1A1, RGS14, GNAT1, ZFP69, ARHGAP27, CD244, FDX2, GIGYF1, CCDC7, LRP3, KIR3DL1, ARPC2, ITGB1BP1, NOD2, TNRC6A, RPS12, GLYR1, BUD31, ZSCAN25, VRK1, PXDNL, OVOL1, EFEMP2, LRRN4CL, SLC22A5, BCAR1, RAVER1, XIRP1, PLGRKT, CDH1, FEN1, SYS1, FSTL4, SPDYE3, OR10A5, TXNDC17, IFNAR2-IL10RB, HSD17B1, NUCKS1, TMEM258, TRIM46, FGF10, CNBD2, SCAPER, LHFPL2, ZNF845, FAM53C, DAG1, HHIP, CLK2, MED16, FILIP1L, OR13C3, VAMP3, UVSSA, IFITM1, FAAH, SENP7, NASP, PILRB, ITLN1, PTPN2, ADAP1, ZNF300, NEU4, BAD, TNFSF15, CHRDL2, LRPPRC, KLF3, INTS6, SH2B1, PILRA, TTC34, MMP25, CCDC112, NAGA, FCN2, FITM2, TUBG2, DONSON, HIP1, ZNF365, C4orf17, CYLD, TEF, A2ML1, FCHSD2, EFR3B, DCAF4, NDUFA6, PHETA1, TMEM201, ZNF440, RABEP2, SPNS1, RPH3A, HDAC7, CLBA1, RMI2, SMAD4, SLC9A4, ZNF345, EGLN2, MOB2, TMEM170A, TCF3, MIB1, GBP3, CHCHD4, TDRKH, GRK4, WDR6, ORMDL3, ITGB8, CERS2, PRKCZ, ERRFI1, UBE2L3, PHF5A, CIMIP7, YY1AP1, ITPK1, SBK1, RBM5, RHPN2, ERP44, LRRK2, GRID2IP, HINT1, PTRHD1, ZNF655, DERL1, CPSF3, ADO, ZNF439, CATIP, GPX4, TRAF3IP3, CREM, ELL, CDHR4, NFKBIA, NICN1, LYZ, PIWIL1, ZYG11A, MIMS2, CHIA, OR52E4, ETS2, MUC1, CHAC2, YWHAE, ACER3, HDLBP, ERAP1, NFS1, APOBR, ACBD3, SCAND1, MARK3, SMIM5, TGFBR2, CH25H, ADK, ZNF491, DLD, CLN3, C7orf57, TPO, LKAAEAR1, ZNF420, ATP11B, CSRNP1, GON4L, ZCWPW1, EZH1, THADA, IRF5, C17orf67, ENO4, NSF, SIGLEC5, ATAD3B, FRMD8, BOK, ZBTB46, NFKBIZ, SLC20A2, CTXN3, DNAJC10, MICU1, KRT14, RAB19, BBS12, CTSK, HNRNPLL, MYBL1, PABPC1L, GNG8, SLC2A4RG, DMRTA1, TNRC6B, SIK3, SLC2A10, SLC30A6, ABCB5, SLC25A33, STAT3, EPHB4, CIAO2B, SCLY, KAT6A, UBE2F, ZNF263, ASGR2, CD3D, RBM12, ZGPAT, ZNF320, ZNF664, GREB1, THRB, CDC25C, HNRNPUL2, SULT1A1, LTBR, PTPRJ, ZFP36L2, SPG21, ZNF318, RBMS1, SLC44A1, SKIDA1, COLEC10, ELSPBP1, RRAD, MMEL1, FARP2, GPR78, PDHX, RAD51B, TNFRSF9, AMMECR1L, HSPA6, PAPOLG, CPZ, ASH1L, SRSF5, GMIP, MYRF, ANKMY1, AARS2, THBS3, FGFR2, FGF7, SLC1A5, LHX8, CSF3, CRK, IL12B, EIF6, IRF1, BNC1, MGAT2, XRCC2, KANK1, KIR3DL2, CUL2, TSPAN19, WDR53, RETREG3, GIMAP7, PI4KB, KCTD9, ASXL1, ARHGAP45, PHKG2, UBE2J2, TIFA, ME2, TNFAIP8, C11orf42, OCM, GPR137, GART, DUSP8, CD28, TICRR, PRKAA1, HNF4A, NDFIP1, EHD1, LNPEP, ZNRD2, SMG7, AP1AR, CD1A, ERBB2, MIOX, SLC10A1, STK24, KCNH4, CYP1A1, FES, ZC3H7B, DVL1, THTPA, ASB17, ANKRD40, USP29, MAP2K4, FGFBP3, NCAPH2, CENPO, AIF1L, ZNF764

Column: 12672_2025_4173_MOESM2_ESM.xlsx-IBD-SYMBOL
Genes (1249): WDR53, RELA, MAP3K1, MYOZ3, PRKAA1, WNT4, ERAP1, METTL25B, GIMAP7, GSDMB, IRF1, ZBTB3, TOR3A, ELSPBP1, PRKCZ, WEE2, PRKAR2B, CFDP1, NMI, SACK1C, VWA2, CAMKV, NEK10, ZNF664, GDF15, ADK, GNAT1, TCTA, CHCHD4, DENND1B, SGMS1, TMEM270, TAB2, MRGPRX3, NOP14, ITLN1, SPTY2D1, FAAH, GOSR1, OSMR, NAPEPLD, PHKG2, IPPK, ZBTB7A, NUMBL, TP53TG5, POLRMT, ANKRD40, FGFBP3, GIGYF1, ZNF648, PARK7, SLC2A4RG, CLBA1, TMEM170A, DCLRE1B, DNMT1, CERS2, ZNF684, SCAND1, ZBTB25, BECN1, CLEC10A, PLAU, ITPKC, SDHAF2, OGDH, ACTA1, SPMIP7, SHTN1, NREP, SLC10A1, SMAD4, ABL2, KRTAP5-11, RUSC1, NDFIP1, LRRN4CL, ECSCR, FCGR2A, AUH, EEF1A1, S100A3, VDAC3, POLR3K, MRM1, TBC1D24, IL4, PPFIA1, PNN, TUFM, DLX1, EBF1, INVS, CTSW, CEACAM3, KRT24, FNBP1L, TMBIM1, ATAD3B, CDT1, UBE2F, PER3, DNLZ, SPNS1, SEMA3F, C1orf141, TCF4, CELA3A, ESPN, GNG8, RABEP2, DCBLD1, RBM5, ZNF365, TOP1, BCAR1, SPINDOC, CCDC28A, SYNGR1, DOK3, ZNF345, INO80E, USP19, YDJC, A3GALT2, IL6, ZNF875, TMEM43, TAC4, BUD31, MMP24, RBM43, RGS4, CHP2, FCGR3A, CTSK, RCN2, CAMSAP2, HNRNPUL2, AKAP5, TUBA3D, PEX7, YWHAQ, OTUD3, IL12RB2, LHB, SMCHD1, KIF5A, SPG21, HOXA5, CYP51A1, OR4C5, ZNF835, PRXL2B, SBK1, MOSPD3, C1orf74, CCND1, SLC35G3, IL26, FERMT3, EXO5, QRICH2, STK24, CD28, USHBP1, IL27, UQCR10, ERRFI1, INSL6, AHNAK2, H4C16, CLN3, AHCYL1, GP6, CACNA1S, PLBD2, ARHGAP10, RMI2, ACSS2, MCHR1, MZT2A, RAB5C, BRD3, MAP4K3, EIF2AK2, NFKBIE, DDX28, SCNN1A, NASP, TALDO1, NUP133, DAP3, TPO, SYS1, GPATCH2L, TECPR2, CRK, RPL37, SIGLEC5, REV3L, A2ML1, CTAGE1, DAGLA, DCAF4, KIAA0753, SH2D4B, RBM6, ELL, WNT2, ZFP36L2, PPP1R14A, PHC1, UVSSA, CDH3, HDLBP, POLR2D, C11orf21, ANXA10, NICN1, NOD2, FLRT1, MUC1, MICU1, DENND6A, NOL4L, ADAM30, ZNF831, CHRDL2, SEC16A, ZYG11A, XRCC2, TBKBP1, RFPL1, PLA2G2E, UTS2, INTS11, SLC22A5, HSD17B1, PPP4C, TRIM32, ALDOA, ATXN2L, LRPAP1, ASH1L, DLD, SLC9A3, VMP1, SH2D4A, CD3G, LRRC3C, DR1, GPR132, SRSF5, VEGFB, BACH2, SP110, GPR15, FBRS, PTGER4, IPO8, PTPRJ, LY75-CD302, DNAJC27, PLCB3, C4orf17, PXT1, STIP1, CISD1, PGGT1B, UBA7, CWC25, ME2, PPP3CA, ZNF585A, CCDC88B, ARMC10, CES2, MED16, MNT, PDLIM7, DBNDD2, TCEA2, P4HTM, SPCS2, ADAM17, IFIH1, CXCL5, DVL1, ELAC1, ADIG, NCAPH2, DNAJC10, IL1R2, EFEMP2, OAZ3, FDX2, MED31, TCEA3, CDH1, MST1, SP140, ITGB1BP1, ETAA1, IRGM, SKIDA1, MAFK, ANKRD36, AURKAIP1, DMRTA1, DDX56, HOXA10, HDAC7, THADA, HTR4, PURG, PBXIP1, CIT, TOMM7, NOA1, UBE2L3, XPC, MLLT10, FOXH1, CYP3A5, SPAG4, NOC2L, EBLN1, SLC25A22, FADS3, CATIP, PIK3R1, GUCY2C, OCM, PMM1, SDF4, ARNT, MAPT, PILRB, CEBPZ, C11orf42, ADAP1, HCFC2, CAMK2G, RNF123, GNB1, ATP11B, PPP2R3C, AMMECR1L, CX3CL1, ZDHHC4, SYMPK, IHO1, SCLY, CIITA, AAGAB, CFAP74, DUSP4, NCOA2, GRID2IP, SGIP1, SIK3, BSN, CCDC7, CELA2A, KIF9, ETS2, FCGR2B, OR13C3, PDAP1, SON, LTO1, CES4A, TAX1BP3, FSTL4, TSPO, DONSON, ZSWIM6, PHETA1, RXFP3, MYO18A, CPEB3, GBP3, ARPC2, SLC12A5, CHSY3, ABCB10, HRCT1, H3-3B, ATP2A1, CARD9, KRTAP2-2, RETREG3, OPRL1, PHF20, ABCC8, ADM2, USP43, GNB2, GATD1, KLHL38, UBQLN4, CUTC, RBM12, CYP19A1, VAX1, CREM, NKX2-6, CA14, S1PR2, NFATC2IP, ADD1, HSD11B1, TNFSF11, PDLIM4, KEAP1, KLRC4, GMIP, RMDN2, GSTA1, CYRIA, DALRD3, MUC12, PTGIR, OR5M10, PI4KB, ANKMY1, FILIP1L, ZNF439, ITGB3, LRRK2, SPDYE3, FBXL3, OAS3, ZBTB46, ADCY7, PUS10, SAG, GAS1, RPL23, MYBL1, ZCWPW1, HGF, FIMP1, PMPCA, FARP2, ANKRD55, PKHD1L1, MIOX, RPE, NDUFAF7, TMEM216, ITLN2, CARNMT1, NSUN4, LYZ, CCDC92, ASB17, AKAP11, CLDN15, GLIS1, PSD4, MIB1, ZFP69B, ZNF764, ARF4, ZBTB38, PDGFB, GPRIN1, BOK, PABPC1L, ACER3, SSR2, ORMDL3, AMZ1, GSDMA, OR2AG1, COX15, FAHD2B, NCAPG, EXOC3, CCNL2, PRDX5, CYP1A1, RPL6, LGI4, HUNK, ADO, KCTD9, FKBP1A, GPR65, KLRC3, GREB1, MAP3K5, AP1G2, OR1A2, FGF19, RPH3A, WBP2NL, ZNRD2, CIAO2B, RUFY4, P4HA2, ATG16L2, FAM227B, LRRD1, DIO2, SNX17, IFITM2, DMWD, CUL2, LRPPRC, TNNT3, FOSL2, KRT14, PJA2, CCDC112, ROPN1L, SERBP1, UBALD2, KAT6A, CABP7, FES, CD3D, XKR8, TEF, SMIM5, SPNS2, MOGAT2, DTWD1, GBA1, LIME1, TSHZ3, CNBD2, ARHGEF11, TRAIP, RPL22, EHBP1L1, MIOS, POLR2F, ZNF320, HSPA4, RAVER1, PNMT, GPR137, NOTCH2, PNKD, NOTCH1, AHRR, RPS12, R3HDM2, CDH16, ACAP3, MON1A, ICOSLG, SNRPE, C1QTNF12, SNAPC4, PHAF1, ZMIZ1, COL7A1, FTO, SMIM3, TFR2, EMSY, MRPL23, WNT3, EPHB4, RSPO3, BAD, FGF10, TMEM52, MARK1, SULT1A1, ZPBP2, CRHR1, ARHGEF12, ARHGAP42, PLEK, CSDC2, ZC3H7B, MROH1, ABCB5, PKIA, ROMO1, CCDC74A, OR6A2, POLR2B, PIK3R3, LSP1, PRKAR2A, TPH1, ZNF837, TUBG2, TRPV4, CTXN3, ARID3B, MXD3, CDYL2, GOPC, ACADL, TGFBR2, SCO2, IL12B, ATP6V0A1, PCOLCE, RAD51B, PKIB, ADCY5, LRRCC1, HIP1, INSL4, FAM53C, SETDB1, RHBDD2, SLCO4A1, COPS4, ADCY3, NF2, IRAG1, USP29, BCL2L11, DGKH, PRSS50, CDHR4, TSPAN19, ZFP36L1, RPS6KA4, GPBAR1, CPTP, BRD7, GON4L, ACO2, SAMSN1, IP6K1, KLRG1, ZNF829, XIRP1, ENO4, KIR3DL1, NKX1-1, RHPN2, CTRC, PIWIL1, MMP9, IKZF3, POLR3H, ANP32E, MST1R, ZNF441, HSPB9, COQ8A, ZNF420, STK25, LCORL, TMA7, PRKCB, TICRR, IFITM1, ASGR2, SYT11, EIF6, ZNF568, TDRKH, SMAD3, GPR78, RHOA, MAPK8, SLC30A6, GBP1, SLC25A17, TUBD1, AK4, CHIA, PTCHD4, LAMB1, INTS6, PDE2A, LIN54, KRTCAP2, SPTBN2, CCR6, LIMA1, UBXN1, SESN1, POFUT1, KLHDC8B, MBP, EGLN2, NDUFA6, KLHL27, GPR17, MMP25, DAP, ZNF33A, KCNQ2, TXNDC17, INAVA, ZNF300, SKP2, MNS1, TPPP2, NSF, MAST2, ITGB8, FCN2, ATG16L1, CCDC51, MAP2K4, CYP2C9, BNC1, TOB2, RICTOR, TRAF6, CENPP, TNFRSF25, YBX3, ENTREP3, ZFP90, CLCN3, HIRIP3, IMPDH2, AP5B1, SSBP4, CAPRIN2, SMIM24, CD19, NPIPB11, OR6Q1, WIPF1, LAT, FRMD8, IL23R, MMEL1, SPMIP2, MOB2, CELA3B, ENTR1, C4orf46, PLGRKT, NFATC1, TMEM125, CNTNAP1, TIFA, BBX, C3orf49, DOCK8, FAR1, ACBD3, DAG1, ZNF263, THAP9, SCAMP3, RASSF6, KIF3A, AKAP9, XPO7, ATG2A, TEX261, SLC35D3, DAB2IP, ZC3H12D, NRIP1, METTL2A, CSKMT, CEBPZOS, RPTN, NEUROD4, KLF3, GPBP1L1, POMC, RPS6KA1, JAK2, NECTIN4, ACTR1B, MGAT2, PDE4D, WDR6, VRK1, MED22, CLDN3, PRR14, GLYR1, PLEKHM1, PHF5A, PDCD6IP, MXRA8, SLAIN2, COL4A2, RBM39, HSD17B3, LSM3, AKR1A1, PPP1R1B, TMEM258, UBN1, CH25H, C7orf57, FERMT1, BRD4, CCDC91, PPP1R36, DOK7, BTAF1, IFITM3, SLC44A1, RNASET2, PLAGL2, SH2B1, TADA2B, PLOD3, DCAF16, PGAP3, CMSS1, RORC, MACROD1, RACGAP1, RAB29, ITPK1, ACMSD, ZNF440, SETD2, CALML6, PXDNL, ZNF383, IL33R, TEX12, SRCAP, USP4, ZGPAT, ZNF318, RAMP2, CPNE1, SEC31A, RAB19, CYBRD1, TM9SF4, OR10A5, EGR2, NUCKS1, NPRL2, NAGA, MED24, CYP2S1, CXCL8, CATSPERB, TYMP, RALGAPB, ARL17B, EFR3B, BBS12, RASA2, FAM186A, MYRF, CCND2, PPM1L, NFS1, PDHX, CTLA4, SLC9A4, CES3, PHTF2, NR3C2, OR52E4, FADS1, KAT2A, PILRA, TRIM46, FREM3, PEX13, SLC10A4, C18orf32, PRKD3, MUC17, FCAMR, PDP2, NLRC4, NFKBIA, HIF1A, CD40, MAP4K4, ERP44, ME3, PIM3, NADK, NEU4, DTX3, SOAT1, PIDD1, MARK3, RPSA2, CLN5, ATP6V1B1, ACTL6B, TNFRSF6B, FADS2, CFD, SPATA19, PLEKHH2, KDR, CSRNP1, FOXA3, MIMS2, LTBP3, HES2, BLMH, TBX21, GPR25, TMEM74, DFFA, CHRNA4, STAT3, SLCO1A2, CPZ, FZD7, CYTH1, TNRC6A, FITM2, NXPH4, IRF5, C17orf67, AAMP, PGAM2, VAMP3, MRPL20, WDR87, PARG, COL8A1, CTSS, HELZ2, GART, SP3, MAPK11, TDRD1, TRMT112, MANEA, SMAD2, BICD2, CIMIP7, ERAP2, DNMT3A, CCL21, TTC34, THOC1, IP6K2, PADI2, PSMD3, TEX9, KRT222, KANK1, CPSF3, EYA3, SCAPER, SCNN1B, HHIP, GRK4, ATF7IP, GHDC, ERGIC3, DHX58, STH, WDR88, NKD1, CD8A, SAP30BP, RTEL1, ATP5PF, PKLR, YY1AP1, PEX14, PTX4, DGKD, ZSCAN25, ARHGEF2, CCDC18, CCDC81, QRICH1, HGFAC, C5orf34, RBMS1, FAM193B, KCNH4, KIR3DL2, RPS6KB1, GNA12, SULT2A1, SP2, LRP3, LNPEP, CDC25C, MRPS30, ANKRD53, CDC42, GPX4, SMPDL3B, CCDC170, THRA, RGS19, REXO2, ZNF25, ZNF274, PPP2R5E, ZNF687, SETD9, TCF3, SEMA4C, RSPH6A, FDPS, KRIT1, ZNF18, PLIN1, NPIPB8, ARHGAP45, TTC9C, HCN3, E2F3, MEF2C, ZNF585B, MALT1, GMPPB, FEN1, IPMK, TTC33, CDK5, TOX3, IQCF6, RPS5, SRSF3, SLC1A5, TNRC6B, GPSM1, CCN4, USP36, SCN2A, MEX3A, INHBE, KLHL17, THBS3, FOSL1, MTX1, TMEM201, HNF4A, INHBC, APOBR, IL2, SNX18, STMN3, CDCA4, KAT7, COLEC10, LRP1, EPPK1, TMED4, PAIP1, RNPC3, CSF3, ZNF845, NUPR1, KLRC4-KLRK1, NAALAD2, CD244, ZFP69, BMP4, FGF7, PLCG2, SECISBP2L, ARAP2, SBNO2, LKAAEAR1, USP12, PIGP, AIF1L, FNDC1, GRK7, DTL, SPPL2C, SPAST, TRAF3IP2, ZNF248, FCHSD2, KLRC1, SLC6A5, ZNF497, LIMS2, MCU, CADM2, CCL13, TRIP10, BCL2L15, ACTR5, CCNT2, ZNF75A, SEPTIN8, NFKBIZ, C9orf40, TNFRSF4, ISYNA1, EHD1, TNFAIP8, GOLPH3L, DYNLL2, ABHD11, PRR33, GMEB2, ERBB2, THTPA, CAPN10, SLC22A4, TNFRSF9, ASPG, LAMB2, BAZ2B, GPR55, DEFB116, HNRNPLL, HORMAD1, CXCR2, KIF3B, SLC7A5, TRAF3IP3, HINT1, YWHAE, SLC2A10, SLC20A2, ZNF600, EFNA1, PTRHD1, LHX8, KIFC2, FGFR2, LRRC25, C1orf54, UNK, MRC1, INTS7, REL, PRELID1, C19orf44, CHAC2, PSEN2, MSTO1, NSD1, EFEMP1, COMMD7, SLC34A1, LNX2, PLEKHH3, UBE2J2, PTPN11, MTAP, GON7, TMEM62, OVOL1, AP1AR, TMEM154, RPLP2, RPA2, GOT1, MAN2B2, CENPO, KIF11, CINP, RECQL5, ABCC3, SLC25A20, AQP8, EPHA1, NCF2, ZNF491, INPP5E, TNFSF15, SENP7, RSBN1L, TMEM267, BSCL2, CDC37, RIC8B, SLC25A33, SMIM19, THRB, CASS4, DACT3, IDE, ARFRP1, CUL1, AMIGO3, ZDBF2, MITF, LY75, RRAD, ARHGAP27, KANSL1, PTPN2, FAM117B, SMPD3, PAPOLG, CCDC17, AARS2, CLK2, FAM216B, NFE2L3, MIER3, ASXL1, CCNY, PNPLA2, DST, M6PR, DUSP8, CSF2RB, RNASE13, DERL1, LHFPL2, TMEM69, SLC26A3, SMG7, DUSP16, KIF21B, DBNL, KCNK17, TMEM89, KLRC2, CCND3, ZNF655, SLC25A11, ARIH2, SLC17A9, CFAP119, LTBR, LAIR1, TIGD7, IAH1, CYLD, PFKFB4, THAP12, MS4A18, C3orf62, EPHA5, HSPA6, KLRK1, CD1A, EZH1, AGBL4, RIT1, SLC12A9, MLXIPL, RGS14, CTPS1, ABCG5
